Paper: PMC4312085
Source: Rummagene, which extracts columns of genes from supplementary tables. Genes are given as human symbols even where the study used another organism, and not in the table's order.

Column: pone.0116359.pdf-3-Gene_name
Genes (12): ADM, AK4, ALDOC, APLN, CA12, CA9, COX7A1, GPR35, GPR84, P4HA1, PFKL, STC1
